Paper: PMC5010814
Gene lists read by software from the paper's tables and supplementary files (Rummagene). Names were converted to human gene symbols, whatever the organism studied; row order is not kept.

Column: 10815_2016_Article_756.nxml--Official_symbol
Caption: To further confirm the protein chip assay data, cytokine concentrations were assayed in all 22**4**  Concentrations of cytokines in the different study groupsCXCL5CXCL6CXCL8IL16CCL8CCL7CCL22CCL20CCL19CXCL16IL1BIL6IL7IL10CSF3CCL3CCL4TNF-α
Genes (31): ADIPOQ CCL19 CCL22 CCL24 CCL3 CCL4 CCL8 CSF3 CXCL5 CXCL6 CXCL8 FAP ICAM1 IL10 IL18 IL1B IL20 IL34 IL6 IL7 MET MICA MMP10 MMP13 MMP9 RETN RGMB S100A8 SIGLEC5 TGFBI WIF1

Column: 10815_2016_Article_756.nxml--Official_symbol_1
Genes (30): C5 CCL17 CCL20 CCL7 CD200 CDH3 CSF1 CXCL1 CXCL16 EDA2R F3 FGF19 FTL FURIN GAS1 IL17RA IL3 IL32 IL33 LIF MMP1 NOTCH1 OLR1 PDCD1 PECAM1 ROBO3 SIGLEC7 THBD TNFRSF10D TNFRSF13B

Column: 10815_2016_Article_756.nxml--Official_symbol_2
Genes (30): ADAM17 BMP2 CD274 CD80 CHL1 CRP CXCL9 EPCAM FRZB GDF15 GDNF GNLY HGF IGFBP6 IL16 IL36G IL5 IL5RA KIT LGALS1 LYVE1 MME MMP8 MUC16 PGLYRP1 PRSS8 RARRES2 SDC3 TLR2 TNFRSF1B

Column: 10815_2016_Article_756.nxml--Cytokine
Genes (16): CCL19 CCL20 CCL22 CCL3 CCL4 CCL7 CCL8 CSF3 CXCL16 CXCL5 CXCL6 CXCL8 IL10 IL1B IL6 IL7
